Paper: PMC11270567
Source: Rummagene, which extracts columns of genes from supplementary tables. Genes are given as human symbols even where the study used another organism, and not in the table's order.

Column: ao4c02991_si_001.pdf-1-IDH2_FGFR_3_IGFBP3_MADD_NF2_COR_O_2A_PDCD1_2_GFAP; ao4c02991_si_001.pdf-2-IDH2_FGFR_3_IGFBP3_MADD_NF2_COR_O_2A_PDCD1_2_GFAP
Genes (5): GFPT1, IDH2, IGFBP3, MADD, NFASC

Column: ao4c02991_si_001.pdf-3-CurPocket
Genes (5): C2, C3, C4A, C5, ID1
